Paper: PMC10070170
Source: Rummagene, which extracts columns of genes from supplementary tables. Genes are given as human symbols even where the study used another organism, and not in the table's order.

Column: cd-22-0956_tables_s2_s7_s8_s9_suppst1.xlsx-TableS2-Gene
Caption: Table S2: List of CH mutations identified. Table S7: Mutations analyzed in serial analysis. Table S8: Clinical features of the survivors. Table S9: List of primers used in ddPCR validation  Click here for additional data file
Genes (33): APC, ASXL1, BCOR, BRCA1, BRCA2, BRCC3, CBL, CREBBP, CUX1, DICER1, DNMT3A, GNAS, GNB1, IDH2, JAK2, KMT2D, KRAS, MSH6, NF1, NRAS, PRDM1, PTCH1, PTPN11, RAD21, RB1, SDHA, SF3B1, STAT3, TET2, TNFAIP3, TP53, U2AF1, ZRSR2

Column: cd-22-0956_tables_s2_s7_s8_s9_suppst1.xlsx-TableS7-Unnamed_1
Genes (12): ASXL1, BRCA2, CBL, DNMT3A, GNAS, IDH2, KRAS, NF1, SF3B1, STAT3, TET2, TP53

Column: cd-22-0956_tables_s2_s7_s8_s9_suppst1.xlsx-TableS7-Unnamed_10
Genes (12): BRCA2, BRCC3, CBL, DNMT3A, GNAS, IDH2, JAK2, KRAS, PTPN11, STAT3, TET2, TP53

Column: cd-22-0956_tables_s2_s7_s8_s9_suppst1.xlsx-TableS9-Gene
Genes (18): ASXL1, BCOR, CBL, DNMT3A, GNAS, GNB1, IDH2, JAK2, KRAS, NF1, NRAS, RAD21, SF3B1, SRSF2, STAT3, TET2, TP53, WT1

Column: cd-22-0956_figures_s1-s10_and_tables_s1_s3-s6_suppsf1.docx-3-Genes_selected_from_Jaiswal_et_al
Caption: Figure S1: Age distribution of the cohort. Figure S2: The distribution of bleomycin 3rd tertile. Figure S3: Distribution of cancer types treated without alkylating agents, platinum, anthracyclines, bleomycin, dactinomycin, epipodophyllotoxins, methotrexate, vinca alkaloids. Figure S4: Conceptual illustration for age- and therapy-related clonal hematopoiesis. Figure S5: Distribution of cell phenotypes harboring STAT3 Y640F mutation. Figure S6: Regression analysis on public dataset to reproduce the clone expansion pattern in main Figure 4A. Figure S7: Longitudinal view of the serial samples. Figure S8: Simulation analysis to reproduce the pattern in main Figure 4B. Figure S9: Comparison of clone growth rates and clone sizes between age- and therapy-related CH. Figure S10: Additional sequencing for PPM1D. Table S1: Gene panel. Table S3: Comparison between CH and sex, race and age. Table S4: Comparison between CH status and pathogenic germline mutations. Separately analyzed for cancer predisposition genes and DNA damage repair genes. Table S5: Enrichment of STAT3 mutations in Hodgkin lymphoma survivors. Table S6: Association between procarbazine exposure and mutation pattern in Hodgkin lymphoma survivors  Click here for additional data file
Genes (8): APC, CREBBP, GNAS, KMT2D, NF1, SDHA, SRSF2, ZRSR2

Column: cd-22-0956_figures_s1-s10_and_tables_s1_s3-s6_suppsf1.docx-3-Genes_selected_from_Jaiswal_et_al_1
Genes (8): BCOR, BRCA1, CBL, GNB1, NRAS, PALB2, STAT3, SUFU

Column: cd-22-0956_figures_s1-s10_and_tables_s1_s3-s6_suppsf1.docx-3-Genes_selected_from_Jaiswal_et_al_2
Genes (8): BRCA2, BRCC3, IDH2, KRAS, PMS2, PRDM1, TET2, WT1

Column: cd-22-0956_figures_s1-s10_and_tables_s1_s3-s6_suppsf1.docx-3-Genes_selected_from_Jaiswal_et_al_3
Genes (7): CUX1, DICER1, JAK2, PTCH1, PTPN11, RAD21, TNFAIP3

Column: cd-22-0956_figures_s1-s10_and_tables_s1_s3-s6_suppsf1.docx-3-Genes_selected_from_Jaiswal_et_al_4
Genes (7): DNMT3A, LUC7L2, MSH6, RB1, SF3B1, TP53, U2AF1
